Paper: PMC6347712
Gene lists read by software from the paper's tables and supplementary files (Rummagene). Names were converted to human gene symbols, whatever the organism studied; row order is not kept.

Column: pnas.1812449116.sd10.xlsx-Primers-qPCR_primer
Genes (36): ANKRD1, ANXA1, CHGA, CTCFL, DGKK, DPEP3, DTX3L, DUSP5, ERAP1, FOXC1, HTR1A, IFI6, IFIT1, IFIT3, IFITM3, IFNB1, IGFBP7, IRF7, MX1, MYH6, MYL2, MYL7, NANOG, NKX2-5, NR3C1, POU5F1, SIRPA, SOCS2, SOX2, SPRY2, TBX1, TMEM158, TNC, TNNT2, TRIM22, TXNIP

Column: pnas.1812449116.sd04.xlsx-L2FC_sigup_IRF7-Unnamed_0; pnas.1812449116.sd04.xlsx-L2FC_sigup_IRF7-Gene_name
Genes (60): ADAR, APOL2, B2M, BST2, CMPK2, DDX60, DTX3L, EIF2AK2, EPSTI1, ERAP2, GH1, HELZ2, HERC5, HERC6, IFI35, IFI44, IFI44L, IFI6, IFIH1, IFIT1, IFIT2, IFIT3, IFIT5, IFITM1, IFITM3, IRF7, ISG15, LGALS3BP, NMI, OAS1, OAS2, OAS3, OASL, OGFR, PARP10, PARP9, PLSCR1, PMAIP1, PML, PNPT1, PSME1, RIGI, RNF213, RSAD2, SAMD9, SAMHD1, SHISA5, SP100, SP110, STAT1, STAT2, TDRD7, TRIM14, TRIM21, TRIM25, TRIM69, UBE2L6, USP18, XAF1, ZC3HAV1

Column: pnas.1812449116.sd04.xlsx-Differential_IRF7_to_GFP-ID
Genes (644): ABCC10, ABCE1, ACAT1, ACO1, ADK, ADPRS, ADSL, AGPAT1, AGPAT4, AGPAT5, AGRN, ALDH7A1, ALDOA, ALDOC, AMOT, AMOTL2, ANAPC16, ANKFY1, ANXA1, AP3D1, APH1A, APOBEC3F, APOL1, APOL6, ARB2A, ARID3B, ARL6IP5, ARPC1B, ASNS, ATG2A, ATP13A1, ATP2B4, ATP5F1A, ATP5F1B, ATP5F1C, ATP5MC2, ATP5MG, ATP5MJ, ATP5MK, ATP5PB, ATP5PO, ATP6AP1, ATP6AP2, ATP6V0A1, ATP6V0C, ATXN2L, B2M, BAG3, BATF2, BAZ1A, BLZF1, BRD2, BRD4, BTF3, BTN3A1, BTN3A3, BZW1, BZW2, C6orf62, CA2, CABIN1, CALM2, CALR, CANX, CAPN15, CASP7, CASZ1, CAT, CBX1, CBX3, CBX4, CBX6, CCDC80, CCL5, CCNG1, CCNK, CCT6A, CD274, CD276, CD46, CD68, CDIPT, CDK1, CENPE, CENPF, CEP20, CERK, CETN2, CHMP5, CILP2, CIRBP, CKS2, CLCN7, CLN6, CLPTM1, CLSPN, CLUH, CMPK2, CMTR1, CNOT7, CNP, COMMD6, COPZ1, COX7A2, COX7B, COXFA4, CREBBP, CSDE1, CSE1L, CSF1, CSRP2, CTNNBL1, DARS2, DBF4B, DBI, DDX60, DEPDC1, DHCR24, DHFR, DHX34, DHX37, DHX58, DLD, DLGAP4, DLL1, DNAJA1, DNAJB1, DNAJB11, DNAJB4, DNM2, DNPEP, DPP9, DSP, DSTN, DTX3L, DYNC1H1, ECE1, EEF1A1, EEF1B2, EEF1G, EHD4, EIF1, EIF2AK2, EIF3E, EIF3L, EIF3M, EIF4B, EIF4G1, ELF1, EMILIN2, ENO1, EPRS1, EPSTI1, ERAP1, ERAP2, ETF1, FAM162A, FAM171A1, FAM216A, FASN, FH, FN1, FOXG1, GABARAPL1, GAK, GAPDH, GATA2, GATD3, GBE1, GBP1, GCLM, GCSH, GGCT, GH1, GLT8D1, GMPR, GNB4, GNPAT, GOLGA3, GPR180, GRIN2D, GRINA, GRN, GRWD1, GSTA4, GTF2F1, GTF2H5, GTPBP1, H1-0, H2AZ1, HAPLN3, HAT1, HCFC1, HDAC2, HDDC2, HEG1, HELZ2, HERC5, HEXIM1, HIBADH, HIVEP1, HLA-A, HLA-B, HLA-C, HLA-E, HLA-F, HLTF, HM13, HMGB1, HMGB2, HMGCS1, HMMR, HMOX1, HNRNPA0, HNRNPC, HNRNPDL, HNRNPH3, HNRNPU, HOXD11, HOXD13, HPRT1, HSPA1B, HSPA5, HSPD1, HSPH1, HTATSF1, HUWE1, HYOU1, IARS2, IDH2, IDI1, IDO1, IFI16, IFI27, IFI35, IFI44, IFIH1, IFIT1, IFIT2, IFIT3, IFIT5, IFITM1, IFITM2, IFITM3, IFNA1, IFNA10, IFNA13, IFNA16, IFNA17, IFNA2, IFNA21, IFNA4, IFNA7, IFNA8, IFNB1, IL15RA, INTS1, IPO5, IRAK1, IRF1, IRF2, IRF9, IRS4, ISG15, ISG20, JUNB, KANSL3, KDM6B, KIF23, KIF5B, KLF12, KLHL15, KTN1, LAMP3, LAP3, LBR, LDHB, LENG8, LGMN, LIMA1, LNP1, LRP10, LSR, LTA4H, LY6E, LYPD6, LZTS2, MAML1, MAP3K11, MAP7D3, MAPK8IP2, MAPKAP1, MBD3, MCL1, MCM6, MDC1, MDGA1, MED25, MEGF8, MFSD12, MICALL1, MICOS10, MLF1, MLLT6, MMAB, MORC4, MORF4L1, MOV10, MRAS, MRPL30, MRPL33, MRPL51, MRPS15, MT2A, MTCH2, MTHFD2, MTURN, MX2, MYBBP1A, MYC, MYDGF, MYH14, MYO6, MYOF, N4BP1, NACA, NAE1, NAMPT, NAP1L1, NCLN, NCOA7, NDUFA5, NDUFB1, NDUFB10, NDUFB3, NDUFB6, NECTIN2, NEDD9, NEU1, NLRC5, NMI, NOL11, NOP58, NOTCH1, NPLOC4, NPM1, NR2F2, NRP1, NT5C3A, NT5DC2, NUCB1, NUCKS1, OAS1, OAS3, OASL, OAT, ODC1, OGFR, OLA1, OPTN, OTUD4, P4HA1, P4HB, PABPC1, PAICS, PARP10, PARP9, PCNT, PCNX3, PDHB, PDIA3, PDIA4, PDK1, PDXK, PER1, PFDN5, PGAP6, PGM1, PHF11, PHF8, PHGDH, PKIA, PKM, PLEC, PLEKHA4, PLS3, PLSCR1, PLXNA1, PML, PNPT1, POLR1A, POLR2B, POLR2G, POU3F2, PPIA, PPM1K, PPP1R15A, PRDX6, PRKCSH, PRPF8, PRR11, PRR14L, PRRC2B, PRRG4, PRSS23, PSMB10, PSME1, PTBP1, PYCR1, PYGL, RAB40B, RAB4A, RACK1, RAD54L, RADX, RAN, RASGRP3, RAVER1, RBBP7, RBCK1, RBM11, RBM12, RBM19, RBM3, RBM39, RBM43, RCC2, REC8, RERE, RETREG3, RFLNB, RGS2, RHOU, RIGI, RIPK1, RNF213, RNF31, RNF40, RPL10, RPL10A, RPL11, RPL12, RPL13A, RPL14, RPL15, RPL22, RPL22L1, RPL23, RPL23A, RPL24, RPL26, RPL27, RPL27A, RPL29, RPL3, RPL30, RPL31, RPL32, RPL34, RPL35A, RPL36, RPL37, RPL37A, RPL38, RPL39, RPL4, RPL5, RPL6, RPL7, RPL7A, RPL9, RPLP0, RPLP1, RPS11, RPS12, RPS13, RPS14, RPS15A, RPS18, RPS19, RPS2, RPS20, RPS21, RPS23, RPS24, RPS25, RPS27, RPS27A, RPS27L, RPS28, RPS29, RPS3, RPS3A, RPS4X, RPS6, RPS7, RPS8, RPSA, RPTOR, RRBP1, RRP12, RSL24D1, RUMY2, S100A10, S100A13, SAMD1, SAMD11, SAMD9, SAMD9L, SAMHD1, SAP130, SBF1, SCAMP3, SCARF2, SCML1, SDF2L1, SEC24D, SEC61A1, SECTM1, SEPTIN7, SERINC2, SERPING1, SET, SF3A2, SHISA5, SLC15A3, SLC19A1, SLC25A22, SLC25A28, SLC25A3, SLC27A4, SLC30A9, SLC31A1, SLC37A1, SLC38A12, SLC3A2, SLC52A2, SLC5A6, SLC75A1, SLFN5, SMARCA5, SMARCE1, SMC1A, SMG1, SNAPC1, SNRNP70, SNX5, SOCS2, SOD1, SOX4, SP110, SP140L, SPATS2L, SPDL1, SPRY1, SPSB1, SQLE, SRRM1, SRRM2, SRSF3, STAT1, STAT2, STAT3, STC2, STMN1, STT3A, SURF4, SYVN1, TAF10, TAP1, TAPBP, TCFL5, TCOF1, TDRD7, TFRC, TJP1, TLE3, TM9SF1, TMED9, TMEM109, TMEM14B, TMEM170B, TMEM214, TMEM50A, TMEM62, TMEM63B, TNC, TNRC18, TOMM20, TOMM6, TOMM7, TOP2A, TOP2B, TPI1, TPT1, TRANK1, TRIM14, TRIM21, TRIM25, TRIM26, TRIM38, TRIM56, TRIP12, TTC3, TWIST1, TXLNA, TXN, TXNDC5, UBA2, UBA7, UBALD1, UBC, UBE2L6, UBFD1, UBL3, UBLCP1, UBR4, UPF1, UQCRB, UQCRC2, UQCRH, UQCRQ, URI1, USP18, VAMP3, VARS1, VDAC1, WARS1, WDR45, WHAMM, WIZ, XRN1, YBX3, ZBTB21, ZC3HAV1, ZCCHC12, ZCCHC2, ZFAND1, ZNF142, ZNF146, ZNF395, ZNF865, ZNFX1, ZZEF1

Column: pnas.1812449116.sd05.xlsx-iPSC_IRF7_48h_RNAExpress-Gene
Genes (711): ABCF2, ABHD8, ABI2, ACAD8, ACHE, ACIN1, ACSS2, ADA2, ADAMTS8, ADCY2, ADISSP, ADSL, AGPAT3, AGRN, AHCYL2, AK4, AKAP1, ALDH18A1, ALDH1B1, ALG10B, ANKRD1, ANKRD13B, ANOS1, ANP32E, ANXA2, ANXA3, ANXA6, APEX1, APLP1, APMAP, APP, ARFGEF3, ARHGAP29, ARHGEF17, ARRB1, ARRDC4, ASMTL, ATAD3B, ATF4, ATP1A2, ATP1B2, ATP8B3, ATXN1, AURKA, AURKAIP1, AXL, B2M, B4GALT4, B4GALT6, BAG1, BAHCC1, BAX, BBS2, BBS9, BCL2L1, BCORL1, BEX1, BEX2, BID, BMP4, BMP7, BRSK2, BST2, BTBD17, BTBD3, BTG2, BUB3, C1QBP, C1RL, C1orf94, CADM1, CADM4, CALB1, CALN1, CAMK2D, CAMTA2, CAP2, CAPG, CARS1, CASP8, CAVIN1, CBFA2T2, CBLN1, CCDC6, CCDC86, CCKBR, CCL2, CCND1, CCT2, CCT3, CD70, CD82, CD99, CDC42EP3, CDC50A, CDCA7L, CDH13, CDK1, CDK2AP1, CDK6, CDKN1C, CDR2L, CEACAM1, CENPB, CFAP97, CFLAR, CHAC1, CHCHD2, CHGA, CLDN19, CLEC11A, CLIC6, CLN6, CNMD, CNOT9, CNTFR, COL1A1, COL4A1, COL5A1, COL6A1, COL7A1, COL9A3, CORO1A, CRABP2, CRLF1, CRLS1, CRMP1, CRTAP, CSMD1, CSNK2A1, CST1, CTBS, CTCFL, CTSB, CTSO, CTTNBP2, CUL1, CUL7, CUL9, CXCL12, CXCL14, CYP27A1, DDB2, DDHD2, DDRGK1, DDX23, DDX24, DDX46, DDX60, DGKK, DHCR24, DHX33, DHX9, DIAPH2, DKC1, DLL1, DOCK3, DPP10, DSP, DTX3L, DUSP16, DUSP5, DUSP6, DYSF, EBNA1BP2, ECEL1, ECPAS, EDEM2, EDNRB, EEF1A2, EFCAB14, EFEMP2, EFHD1, EGR1, EHBP1L1, EHHADH, EIF4A3, EIF5A, ELFN1, ELOA, ENO2, ENO3, EPB41L5, EPHA1, EPHA2, EPHB1, EPS8L2, ERAP1, ERBB2, ERLEC1, ERRFI1, ETV1, ETV7, EVA1B, FABP7, FAM124A, FAM20C, FAT3, FBLN2, FBN2, FBXO17, FBXO2, FDXR, FGF2, FGFR3, FGFRL1, FHDC1, FIBP, FIGNL2, FILIP1, FKBP1A, FLNC, FMNL3, FOLR1, FOSL1, FOXC1, FOXO1, FSTL1, FTSJ3, GABRP, GALNT12, GALNT16, GALNT7, GAPDH, GAS7, GBX2, GDAP1, GEMIN5, GIT1, GJA5, GMPR, GNAI1, GNAS, GNG4, GNL3L, GNPAT, GPATCH4, GPI, GPR176, GPR37, GPT2, GRAMD1C, GRIA4, GRIP1, GRIP2, GRPR, GSN, GSTO1, H1-0, H2AZ1, H2BC12, H6PD, HAPLN4, HAS3, HDAC1, HELZ2, HERC5, HERC6, HES3, HES4, HEY2, HHLA1, HLA-B, HLA-C, HLTF, HMGB2, HMOX1, HNRNPA2B1, HNRNPAB, HNRNPC, HNRNPD, HNRNPM, HNRNPR, HNRNPU, HPN, HPS3, HRC, HSP90AB1, HSPA2, HSPA5, HSPA8, HSPD1, HTR1A, HTR7, ID1, IDH1, IDH3B, IER2, IFI16, IFI6, IFIT1, IFIT2, IFIT3, IFITM1, IFITM3, IFNGR2, IGSF1, IGSF9, IL15, IL16, IL17RD, ILF2, IMP3, INHBE, INO80, INPP5D, INSM1, IPO4, IPO5, IRF7, IRX2, ISG15, ITFG1, ITM2B, ITPA, ITPK1, ITPR2, ITPRID1, ITPRIPL2, JPH4, KARS1, KAT7, KATNAL2, KAZALD1, KCND2, KCNN2, KDM4A, KIF21B, KIF26A, KIF5A, KLHDC7A, KLHL4, KLHL7, KRI1, L1TD1, LAD1, LAMA5, LAMB1, LCK, LDHD, LEPR, LGALS1, LHFPL2, LIMCH1, LITAF, LMX1B, LOXL2, LOXL4, LPIN1, LPL, LRIG1, LRP8, LRRC4, LRRC8A, LSS, LTBP2, MACF1, MAMDC2, MAPRE1, MAT2A, MATN3, MAVS, MBNL3, MCM2, MCM4, MCM5, MCM6, MCM8, MDN1, MEIOB, MEIS3, METTL13, METTL8, MICB, MIMS2, MMP15, MMP17, MMP24, MN1, MORC2, MPP2, MREG, MRFAP1, MRPL57, MRTO4, MSH2, MT1F, MT1G, MT1X, MT2A, MTHFD1L, MVD, MVP, MXRA8, MYBBP1A, MYC, MYCN, MYH10, MYL6, MYL9, MYO5C, MYO6, NABP2, NACC2, NALF2, NCOA5, NDRG1, NEBL, NECAB3, NEFM, NFE2L3, NGFR, NHP2, NID1, NINL, NIPA1, NLGN2, NLGN4X, NLRP2, NMI, NNAT, NNT, NOL4L, NOLC1, NOP2, NOP56, NOTCH3, NPM1, NPTXR, NREP, NRP2, NSFL1C, NSG1, NT5C2, NUCLEOLIN, NUSAP1, OAS3, OBI1, ODC1, OLFM1, OLFML3, OLIG3, OR52A1, OSMR, PABPC4, PAK1IP1, PALM, PALM3, PANK2, PARP10, PARP12, PARP14, PARP9, PAX7, PBX2, PCDH1, PCDH10, PCDH7, PCID2, PCLO, PCNA, PDE4DIP, PDGFA, PDGFC, PDSS1, PDZD4, PEBP1, PEG10, PES1, PEX26, PFAS, PGAM5, PGAP2, PGGHG, PGM1, PHLDA1, PHLDA3, PIDD1, PIEZO2, PKP2, PLA2G4C, PLAAT3, PLAAT4, PLCB3, PLCH1, PLD1, PMAIP1, PNPLA8, POLA1, POLR1B, POLR1C, POLR3G, POU3F1, PPM1G, PPP1R14B, PPP1R3D, PPP2R2B, PPP3CA, PRELID3B, PRKAR1B, PRMT5, PROCR, PRODH, PROS1, PRPF19, PSAT1, PSMC4, PSMD14, PSMD2, PSME1, PSME2, PSME3, PSMF1, PTCHD4, PTDSS1, PTH1R, PTPRM, PUS1, QPCT, RAB15, RAB20, RAI1, RAN, RARRES2, RBM19, RCC1, RGMB, RGS10, RGS5, RHOBTB3, RIGI, RIPOR1, RNASET2, RNPEPL1, RPS26, RPS27L, RRBP1, RRM2, RRM2B, RRP1B, RRP36, RRS1, RYR1, SAFB2, SAMD8, SAMHD1, SCARB2, SCG3, SCRN1, SDC2, SDC4, SEC14L1, SEC23B, SEC24D, SEMA6A, SEPHS1, SERPINB9, SERPINE1, SERPINE2, SESN1, SF3A3, SF3B3, SFRP1, SFXN5, SHFL, SHISA2, SHISAL1, SHTN1, SIT1, SIX3, SLC12A4, SLC16A3, SLC1A5, SLC22A23, SLC23A2, SLC29A1, SLC38A5, SLC39A14, SLC3A2, SLC43A3, SLC5A3, SLC5A6, SLC7A1, SLC7A11, SLC7A2, SLC7A5, SLC7A8, SLC8A2, SLFN12, SLTM, SMPD1, SNAPC1, SNRPB, SNTB1, SNU13, SNX14, SNX5, SOCS2, SORD, SOX3, SP8, SPARC, SPART, SPATA13, SPIB, SQLE, SRM, SRP68, SRRT, SSRP1, ST6GALNAC2, ST8SIA3, STC2, STX16, SULF2, SURF2, SUSD3, SV2A, SYNCRIP, SYP, SYT2, TACC2, TAPBP, TARS1, TBX1, TCAF1, TDRD7, TDRP, TEAD3, TENM1, TERF1, TEX10, TFAP2C, THOC5, THRAP3, TIMM44, TJP3, TLCD4, TM9SF4, TMEM132B, TMEM151B, TMEM200B, TMEM232, TMEM256, TMEM26, TMEM54, TMSB4X, TMT1A, TNC, TNFRSF10B, TNFRSF10C, TNIK, TNNI3, TNNT1, TNRC18, TOB1, TP53, TP53BP1, TP53I11, TP53INP1, TPD52, TPM1, TRIM14, TRIM22, TRMT1, TRPC6, TSPAN18, TSR1, TTLL12, TTYH1, TUBA1A, TUNAR, TVP23A, TXNIP, U2AF2, UBTF, UCHL1, UGGT2, UNC13A, UNC5D, USP44, UTF1, UTP14A, UTP20, UTP4, VCL, VENTX, WDR46, WDR72, WFDC2, WLS, WWTR1, XRN2, XYLT1, ZC3H15, ZCCHC3, ZDHHC14, ZDHHC22, ZEB1, ZFP42, ZMAT3, ZNF133, ZNF202, ZNF43, ZNF516, ZNF699, ZNF737, ZNF83, ZNFX1, ZSCAN2, ZSWIM6

Column: pnas.1812449116.sd03.xlsx-Conserved_ISG_transcript_RPM-Unnamed_0
Genes (30): ADAR, ALYREF, ARG2, B4GALT5, BST2, BUB1, CD9, DDX3X, EIF3L, HLA-C, IFITM1, IFITM2, IFITM3, IGFBP2, MASTL, MCL1, MT1G, MT1H, ODC1, PABPC4, PMAIP1, PTMA, RBM25, RNF114, RPL22, SLC16A1, SNN, SSBP3, UBE2L6, WARS1

Column: pnas.1812449116.sd06.xlsx-iPSC_IRF7_48h_rest_RNAExpress-Gene
Genes (1931): A2ML1, AADACL3, AARS1, AASS, ABAT, ABCA3, ABCA7, ABCD3, ABCG2, ABR, ABTB2, ACAA1, ACACA, ACAD8, ACADSB, ACAP3, ACAT2, ACBD7, ACER3, ACHE, ACOT7, ACOXL, ACSL4, ACSS2, ACTA1, ACTA2, ACTG2, ACTN1, ACTN3, ACTN4, ACTR1A, ACTR3, ACTR5, ADAM19, ADAM9, ADAMTS1, ADAMTS12, ADAMTS20, ADAMTS9, ADCY1, ADCY2, ADCY5, ADCYAP1R1, ADD1, ADD2, ADGRA2, ADGRD1, ADGRG2, ADGRL4, ADGRV1, ADRA2A, ADRA2B, ADRM1, ADSL, ADSS1, ADSS2, AEBP2, AEN, AFAP1, AFG3L2, AFP, AGO1, AGRN, AHCY, AJAP1, AJUBA, AK5, AK7, AKAP1, AKAP9, AKR1B1, AKT1, ALDH1A3, ALDH6A1, ALOX5, ALPG, ALYREF, AMOT, AMOTL1, AMPD2, ANK3, ANKRD1, ANKRD12, ANKRD33B, ANKRD36, ANLN, ANO6, ANP32A, ANTXR2, ANXA1, ANXA2, ANXA3, ANXA5, ANXA6, AOC3, AP1G2, AP1M1, AP1M2, AP2A1, AP2S1, AP3B1, APAF1, APEX1, APH1B, APLN, APLP2, APMAP, APOE, APOM, APP, ARAP3, ARF3, ARFGEF2, ARFGEF3, ARGLU1, ARHGAP1, ARHGAP10, ARHGAP21, ARHGDIA, ARHGEF19, ARHGEF4, ARHGEF9, ARID1A, ARID2, ARID3A, ARID3B, ARID5A, ARIH2, ARL4C, ARLN, ARMC6, ARMH4, ARPC1B, ARPC5, ARPC5L, ARRB1, ASCC3, ASH1L, ASH2L, ASMTL, ASPNAT, ASS1, ASTN1, ASXL1, ATAD5, ATCAY, ATF4, ATF7IP, ATM, ATOSB, ATP11A, ATP12A, ATP1A2, ATP1A3, ATP2A3, ATP6V0E1, ATPAF1, ATRN, AURKA, AUTS2, AZIN1, B3GNT9, B4GALT4, BAG2, BAMBI, BAX, BAZ1A, BAZ2B, BBS9, BCAR1, BCAR3, BCAT2, BCKDHA, BCKDHB, BCL2, BCL2L1, BCL2L11, BCL6B, BCL9L, BCOR, BCR, BEND3, BGN, BICD2, BLCAP, BLTP1, BLTP2, BMAL2, BMF, BMP1, BMP4, BMP7, BNC2, BNIP3L, BNIPL, BOC, BOP1, BPTF, BRD2, BRI3BP, BRMS1, BRSK1, BRWD1, BTBD10, BTBD3, BTD, BTG2, BTG3, BUB1, BZW1, C11orf24, C14orf132, C16orf54, C16orf96, C1GALT1, C1R, C1orf21, C20orf96, C2CD3, C3, C3orf18, CACHD1, CACNA1C, CACNA1F, CACNA2D2, CACNG7, CADM1, CADM2, CALB1, CALM1, CALR, CAMK2D, CAMLG, CAP1, CAP2, CAPN2, CAPN5, CARD11, CARD8, CARMIL2, CARS1, CASK, CASP3, CBLC, CBR1, CBX2, CCDC144A, CCDC149, CCDC160, CCDC186, CCDC50, CCDC80, CCDC86, CCN1, CCN2, CCNB1, CCNB1IP1, CCND2, CCND3, CCT5, CD24, CD248, CD4, CD44, CD55, CD59, CD72, CD74, CD99, CDA, CDC20, CDC23, CDC25B, CDC42, CDC42BPA, CDC42EP1, CDC42EP3, CDC6, CDCA3, CDH1, CDH13, CDH2, CDK18, CDK19, CDK2AP2, CDKN2A, CDKN2B, CDO1, CDON, CDS2, CDYL, CELF5, CELSR1, CEP44, CEP55, CFAP96, CFL1, CFLAR, CGNL1, CHCHD2, CHD1L, CHD7, CHD9, CHGA, CHMP2A, CHMP4B, CHMP4C, CHP2, CHPF, CHRNA5, CHST15, CHST2, CHST7, CHSY1, CITED2, CLDN11, CLDN19, CLDN3, CLDN4, CLIC1, CLIP3, CLMN, CLPTM1L, CLSTN3, CLTC, CLTCL1, CLUH, CLYBL, CMPK1, CMTM3, CMTM4, CNDP2, CNIH3, CNMD, CNN1, CNTFR, CNTNAP1, CNTNAP2, COBL, COL11A1, COL12A1, COL17A1, COL18A1, COL1A2, COL26A1, COL2A1, COL4A1, COL4A2, COL5A1, COL5A2, COL8A1, COL9A1, COLGALT1, COMMD4, COPG2, CORO1A, COTL1, COX7C, COXFA4, CPE, CPNE1, CPT1A, CPT1C, CPZ, CR2, CRB2, CREB3L2, CREB3L4, CREB5, CRIM1, CRIPTO, CRLF1, CSE1L, CSNK1E, CSNK2A1, CSRP1, CSRP2, CST1, CSTF1, CTCFL, CTDSPL, CTNNA2, CTNNBL1, CTNND2, CTPS1, CTPS2, CTSF, CTSH, CTTN, CUEDC1, CUL1, CXCL3, CXCL5, CXXC5, CYB5B, CYP2S1, CYP2U1, DAB2, DARS1, DARS2, DBN1, DBP, DCLK1, DCPH1, DCTPP1, DDAH1, DDX17, DDX21, DDX24, DDX27, DDX3Y, DDX46, DENND2A, DENND2B, DENND3, DENND5B, DERA, DGAT2, DGKA, DGKZ, DHCR24, DHCR7, DHRS12, DHTKD1, DHX37, DIDO1, DKK3, DLAT, DLG5, DMKN, DMPK, DMXL1, DMXL2, DNAAF9, DNAJC3, DNAJC5, DNALI1, DNHD1, DNLZ, DNMBP, DNMT1, DNMT3B, DNTTIP1, DOC2A, DOCK11, DOK4, DPEP1, DPEP3, DPH2, DPM1, DPP10, DPP6, DPYSL3, DR1, DRAM1, DSE, DTD1, DTWD2, DTX2, DTX3, DUS1L, DUSP16, DUSP2, DUSP5, DYNC1I1, DYNC2I1, DYNLRB1, EBNA1BP2, ECE1, ECHDC1, ECHDC3, ECPAS, EDN1, EEF1A1, EEF1AKMT3, EEF2K, EFNA3, EFNB2, EFS, EGLN3, EGR2, EGR3, EHD1, EI24, EIF1B, EIF2S2, EIF3E, EIF3L, EIF4B, EIF4G1, EIF6, ELFN2, ELK3, ELL2, ELMO1, ELN, ELOA, EMC10, EMD, EMG1, EMP1, EMP2, EMP3, ENC1, ENOPH1, ENPP1, ENSA, ENY2, EOGT, EPAS1, EPB41, EPHA2, EPHA4, EPHA8, EPHX1, EPHX2, EPM2AIP1, EPOR, EPS8L1, ERMP1, ESAM, ESPN, ESRRA, ETS1, ETV4, ETV5, ETV6, EVA1B, EVI5L, EXOC4, EXT1, EXTL3, EZH1, EZH2, EZR, F10, F2RL1, F3, FABP5, FADD, FAH, FAM107A, FAM167B, FAM171A1, FAM174B, FAM20A, FAM219A, FAM3C, FAM89B, FARSB, FASTKD2, FASTKD4, FAT1, FAT4, FAXDC2, FBLIM1, FBLN1, FBN1, FBN2, FBXL14, FBXL18, FBXO25, FBXO41, FBXO7, FBXW11, FBXW2, FBXW4, FCGBP, FDFT1, FDPS, FDXR, FEZ1, FGF1, FGF11, FGF19, FGF2, FGFR1, FGFR2, FGFRL1, FHIP2B, FHL1, FHOD3, FIGNL2, FILIP1, FIRRM, FKBP10, FKBP14, FKRP, FLI1, FLNA, FLNB, FMNL2, FN1, FNBP1, FNDC3B, FNDC4, FOSL1, FOXA3, FOXC1, FOXD1, FOXH1, FOXI3, FOXK1, FOXL2, FOXL2NB, FOXM1, FOXO1, FOXP4, FRAS1, FRAT2, FREM2, FRMD4A, FRMD6, FRY, FSCN1, FSD1, FST, FURIN, FUT4, FUT9, FXR1, FXYD1, FXYD6, G6PD, GAA, GABRB3, GABRP, GADD45A, GADD45G, GALNT1, GALNT10, GALNT12, GALNT17, GALNT18, GALNT2, GALNT3, GALNT7, GARIN1B, GART, GAS2L1, GATA3, GATM, GBX2, GCAT, GCNT1, GCNT4, GDF3, GDPD2, GDPD5, GEM, GFUS, GGT1, GID8, GINS1, GIT1, GJA1, GJA3, GLB1L3, GLI3, GLIPR1, GLIPR1L1, GLO1, GLRX3, GLTP, GLUL, GMPPA, GMPR, GMPS, GNA12, GNA14, GNAL, GNAS, GNAZ, GNB4, GNG11, GNG12, GNPTAB, GOLGB1, GOLIM4, GOLPH3L, GOT2, GPC2, GPC3, GPC4, GPC6, GPR153, GPR176, GPRIN2, GRB10, GREB1L, GREM1, GRHL2, GRID2, GRIN2A, GRM3, GRN, GRWD1, GSDMB, GSN, GSR, GSS, GSTA4, GSTO2, GTF2E1, GTF2I, GTF3A, GUCA1B, GUCD1, H1-10, H1-2, H2AC6, H2BC12, H6PD, HACD1, HAPLN3, HCK, HCN1, HDAC5, HDAC7, HDAC9, HDLBP, HECTD1, HEG1, HELLS, HEPH, HERPUD1, HEY1, HEYL, HHLA1, HID1, HIF1A, HK1, HLA-A, HLA-DOA, HLTF, HM13, HMGA2, HMGB2, HMOX1, HMOX2, HNRNPH3, HNRNPL, HNRNPU, HOOK1, HPCAL1, HPGD, HPN, HPS3, HPS4, HRAS, HRC, HS3ST5, HSP90B1, HSPA12B, HSPA2, HSPA5, HSPA9, HSPB1, HSPBP1, HSPH1, HTT, HYOU1, IARS1, ICA1, ICAM1, ID2, IDE, IDH3A, IDH3B, IDO1, IER3, IFFO2, IFRD2, IFT140, IGF1R, IGF2BP3, IGFBP3, IGFBP4, IGFBP7, IGFBPL1, IGLON5, IGSF1, IKBIP, IKBKE, IL12RB2, IL13RA1, IL17RA, IL4R, IL6R, IL6ST, IMP3, INO80D, INPP5D, INSIG1, INSR, INTS1, INTS6, IPMK, IQGAP1, IQSEC2, IRAG1, IRAK1, IRF2BPL, IRX3, IRX4, ISCU, ISLR2, ITGA1, ITGA11, ITGA3, ITGA5, ITGA6, ITGAV, ITGB1, ITGB8, ITM2B, ITM2C, ITPRID2, JAG1, JAK1, JAK2, JAM2, JARID2, JPH1, JPH2, JPH4, JPT1, JUN, KANK1, KANSL1L, KATNAL2, KATNB1, KAZALD1, KCNA1, KCNAB2, KCNAB3, KCNC3, KCND2, KCNF1, KCNG1, KCNG3, KCNH2, KCNH8, KCNK1, KCNK12, KCNN1, KDM3A, KDM4B, KDM5B, KDM6B, KDSR, KEL, KHDRBS2, KHDRBS3, KIAA1217, KIF1C, KIF21A, KIF23, KIF26A, KIF3B, KIF5A, KIFC3, KIRREL1, KIZ, KLF13, KLF15, KLF5, KLF7, KLF8, KLK10, KLK7, KMT2E, KMT5C, KPNB1, KRT18, KRT19, KRT7, KRT8, L1CAM, LAMA1, LAMA4, LAMC1, LARGE2, LARP7, LASP1, LCP1, LCTL, LDHB, LDHD, LDLR, LDLRAD4, LEF1, LEO1, LEPROT, LGALS3BP, LGI4, LGR4, LHFPL4, LHPP, LIMD2, LIMS1, LIN28A, LIPA, LLGL1, LMAN1, LMAN2, LMBR1, LMNB1, LMX1B, LOX, LOXL1, LRATD1, LRFN5, LRIG1, LRIG2, LRP10, LRP11, LRP2, LRP4, LRP8, LRRC59, LRRC61, LRRC75A, LRRC8A, LRRFIP1, LRRN1, LRRN2, LSS, LTA4H, LTAP1, LTBP2, LTBP4, LUC7L3, LUZP2, LY6E, LY75, LYN, LYPLA2, LZTS1, LZTS3, MACC1, MACF1, MACO1, MACROD1, MADCAM1, MAF, MAFG, MAGEA4, MAK16, MAMDC2, MAML2, MANBA, MAOB, MAP1LC3C, MAP2, MAP2K3, MAP3K20, MAP4, MAP7, MAPK8IP3, MAPRE1, MATN3, MAVS, MB21D2, MBOAT1, MCAM, MCC, MCM3AP, MCM4, MCOLN3, MDFI, MDFIC, MDM2, MDN1, MED14, MED15, MED22, MEDAG, MEGF10, MEIOB, MEIOC, MFAP3L, MFAP5, MFNG, MGAT5, MIA3, MICAL2, MICALL1, MICB, MICOS10, MIMS2, MLEC, MLH1, MLLT11, MLXIP, MMP14, MMP16, MMP2, MMP9, MOCS2, MORN4, MOV10, MOXD1, MPDZ, MPI, MPV17L2, MRC2, MRGBP, MRGPRF, MRPL32, MSI2, MSL1, MSN, MSRB3, MTA3, MTF2, MTG1, MTMR9, MTX3, MVD, MVP, MX2, MYADM, MYB, MYBL2, MYCBPAP, MYCL, MYH9, MYL12A, MYL12B, MYL6, MYL7, MYL9, MYLIP, MYO10, MYO1E, MYO5B, MYO9B, MYOCD, MYOF, MYORG, N4BP2L1, NAA10, NAA15, NAA40, NAA50, NAALADL1, NABP1, NACC2, NANOG, NAP1L3, NAP1L4, NARS1, NAV3, NCAPG2, NCK2, NCLN, NCOA5, NCOA6, NCR3LG1, NCS1, NDRG2, NDST1, NDUFA9, NEB, NECAB1, NECAB2, NECTIN3, NEDD4, NEK6, NEK9, NELFCD, NELL2, NETO1, NETO2, NEURL1B, NFASC, NFATC4, NFE2L1, NFE2L2, NGFR, NHSL1, NHSL2, NIBAN2, NID1, NINL, NIPBL, NIPSNAP1, NKX1-2, NLGN1, NLRX1, NME1, NMNAT2, NMU, NNAT, NOCT, NOL4L, NOL6, NOP14, NOP16, NOP2, NOP53, NOS1, NOX4, NPAS1, NPLOC4, NPPB, NPTN, NPTX1, NQO1, NR1D2, NR3C1, NR5A2, NRCAM, NRIP1, NRP2, NRXN1, NSDHL, NSUN2, NSUN7, NT5C2, NT5M, NTNG1, NUCLEOLIN, NUDC, NUDT15, NUDT16, NUDT22, NUP88, NUTF2, NXF1, NYNRIN, OAT, OBSL1, OCIAD2, OFD1, OGA, OGFRL1, OGT, OLFM2, OLIG3, OPCML, OSBPL3, OSBPL6, OSTF1, OTUD7A, OTX2, OVOL2, P3H2, P4HA1, P4HTM, PA2G4, PABPC1L, PACSIN2, PADI3, PAH, PAIP2B, PAK1, PAK1IP1, PALD1, PALLD, PAN2, PAOX, PAPLN, PARL, PARM1, PARP4, PARVA, PATJ, PAX7, PAXIP1, PBX1, PCCA, PCDH11X, PCDH11Y, PCDH18, PCDHAC2, PCDHB15, PCDHB2, PCDHGA10, PCED1A, PCF11, PCMT1, PCNX3, PCSK1, PCSK7, PCSK9, PCYT2, PDCD4, PDE2A, PDE3A, PDGFB, PDGFC, PDGFRB, PDIA4, PDK3, PDLIM5, PDLIM7, PDP1, PDZRN3, PEA15, PEAR1, PEG10, PER3, PERP, PEX3, PFKM, PFN1, PGAM2, PGAM5, PGAP6, PGF, PGGHG, PGK1, PGPEP1, PHC1, PHC2, PHF21A, PHF21B, PHLDA3, PHYH, PIDD1, PIEZO1, PIGT, PIM1, PKIG, PLA2G2A, PLA2G4C, PLA2G6, PLAA, PLAAT5, PLAU, PLAUR, PLCB3, PLCD3, PLCG2, PLCL2, PLD1, PLD3, PLEC, PLEKHA4, PLEKHB1, PLEKHG4B, PLEKHO2, PLIN4, PLK2, PLP1, PLPP1, PLPP3, PLXDC2, PLXND1, PMEL, PNCK, PNISR, PNMA2, PNMA3, PNMA8A, PNP, PNPLA4, PNRC1, PODXL, POFUT1, POLI, POLR1B, POLR1G, POLR2G, POMT2, PPA1, PPARA, PPIB, PPM1G, PPM1J, PPM1N, PPME1, PPP1CA, PPP1R16B, PPP1R17, PPP1R18, PPP1R1A, PPP1R3E, PPP1R3F, PPP2R1B, PPP2R2B, PPP3R1, PPP4R1, PRAC1, PRDM1, PRDX6, PRICKLE1, PRKAA2, PRKCB, PRKCG, PRKD3, PRKG1, PRMT2, PRMT2IP, PRMT7, PRNP, PRODH, PROM2, PRPF19, PRR13, PRSS16, PRSS23, PRTFDC1, PRX, PSMA5, PSMA7, PSMC2, PSMD12, PSMD14, PSMD2, PSMD3, PSME3, PSME4, PSPH, PTAR1, PTBP3, PTGES2, PTGIS, PTMA, PTMS, PTN, PTPN1, PTPN14, PTPN5, PTPRA, PTPRB, PTPRF, PTPRM, PURB, PUS1, PVALB, PWWP2B, PXDN, PXN, PXYLP1, PYCR2, PYGM, QKI, QPRT, QSER1, RAB13, RAB15, RAB25, RAB2B, RAB31, RAB35, RAB37, RAB4A, RAB5C, RAB5IF, RAB6B, RABGAP1, RABGAP1L, RAD23A, RAD50, RAF1, RAI1, RAI14, RALGAPB, RALGPS1, RALY, RANGAP1, RAP1GAP2, RAPGEF1, RARG, RARRES2, RASA3, RASAL2, RASGRP4, RASL10B, RB1, RBBP9, RBM17, RBM3, RBM38, RBMS2, RBMX, RBPMS2, REEP4, RET, REXO2, RFK, RFLNB, RFWD3, RFX5, RGL1, RGL3, RGL4, RGMA, RGS10, RHBDL3, RHOB, RHOC, RIMKLA, RIMS3, RIMS4, RIN3, RIOX2, RIPOR1, RMND5B, RNASEH1, RNASET2, RND1, RND2, RNF114, RNF144B, RNF187, RNF207, RNF4, RNPEP, ROCK2, ROR2, RORA, RPF2, RPL13A, RPL15, RPL22, RPL36AL, RPL39, RPL39L, RPN2, RPRM, RPS23, RPS27, RPS27L, RPS3A, RPS6, RRBP1, RRM2, RRP36, RSU1, RTL5, RTN3, RTN4, RUFY1, RUSF1, RUVBL1, RYR1, S100A10, S100A11, S100A16, S100A4, S100A6, SACK1D, SACM1L, SACS, SAFB2, SALL2, SAMD4A, SAR1B, SARDH, SASH1, SATB1, SATB2, SCAF8, SCAND1, SCARF1, SCARF2, SCG2, SCG5, SCNN1A, SCPEP1, SCRN1, SDC1, SDCBP, SDK1, SEC14L1, SEC14L4, SEC14L5, SEC22B, SEC23IP, SEC61A1, SEL1L3, SELENOW, SEMA3A, SEMA3C, SEMA4A, SEMA4D, SEMA5B, SEMA6A, SEMA6D, SEMA7A, SEPHS1, SERINC3, SERPINA5, SERPINB1, SERPINB9, SERPINE1, SERPINE2, SERPINH1, SESN1, SESN2, SETD3, SETD4, SETD7, SEZ6L2, SF3B1, SFN, SFRP1, SFXN1, SH2B3, SH2D3A, SH2D4A, SH3GL1, SH3GL2, SHANK3, SHB, SHROOM4, SINHCAF, SIPA1, SIPA1L2, SIRT1, SIX3, SIX5, SKA3, SKIDA1, SLBP, SLC12A4, SLC13A3, SLC13A4, SLC15A4, SLC16A1, SLC16A12, SLC16A9, SLC17A7, SLC17A9, SLC1A4, SLC22A17, SLC22A23, SLC22A3, SLC25A27, SLC25A42, SLC2A3, SLC2A4RG, SLC30A3, SLC35F2, SLC35G2, SLC38A10, SLC38A4, SLC3A2, SLC44A2, SLC44A4, SLC52A3, SLC6A15, SLC7A14, SLC7A3, SLC8A2, SLC9A5, SLFN12, SLIRP, SLITRK1, SMAD3, SMARCA2, SMG5, SMIM13, SMIM24, SMIM26, SMNDC1, SMOC2, SMS, SMYD2, SNAP23, SNAPC1, SNCB, SNRPB, SNX25, SNX9, SOCS2, SOD3, SORBS2, SORCS1, SORCS2, SORL1, SOWAHC, SOX12, SOX14, SOX2, SOX21, SOX3, SPARC, SPART, SPATA18, SPATA2, SPATS2L, SPIRE1, SPON1, SPP1, SPRED2, SPRY1, SPRY2, SPRY3, SPSB4, SPTB, SRC, SRCIN1, SRM, SRPX, SRRM2, SRRM3, SRSF5, SRXN1, SS18, SSBP2, SSH1, SSH2, SSR3, ST6GAL1, STAG2, STAT1, STAT5B, STAU1, STC1, STEAP3, STK10, STMN3, STOM, STON1, STON2, SUCLA2, SUCLG2, SUFU, SUGP2, SULF2, SURF6, SUSD2, SUSD4, SVIL, SYDE2, SYN3, SYNDIG1L, SYNJ2, SYS1, SYT12, SYT13, SYT4, SYT7, SYTL2, SYTL5, SZRD1, TAC3, TACC2, TACC3, TAF7, TAF9B, TAGLN2, TANC1, TANGO2, TANGO6, TAP1, TBC1D16, TBC1D23, TBC1D32, TBCA, TBL2, TBX1, TCF3, TCF7L2, TCOF1, TCP1, TDRP, TEAD4, TEDC1, TEF, TEK, TENT5B, TERF1, TES, TESK2, TESMIN, TET3, TEX10, TFDP2, TFPI, TFRC, TGFB1, TGFB1I1, TGFB2, TGIF1, TGM2, TGOLN2, THAP9, THBS2, THBS4, THNSL1, THTPA, TIE1, TIGAR, TIMM17A, TIMM8B, TIMMDC1, TIMP3, TIMP4, TJP1, TJP3, TKT, TLE1, TLE5, TLK1, TLL2, TLN1, TLR4, TM7SF2, TM7SF3, TMCO4, TMED2, TMEM108, TMEM109, TMEM121B, TMEM125, TMEM130, TMEM143, TMEM151B, TMEM158, TMEM160, TMEM161A, TMEM165, TMEM177, TMEM200B, TMEM230, TMEM248, TMEM43, TMEM45A, TMEM54, TMEM64, TMEM8B, TMOD3, TMPRSS13, TMPRSS2, TMSB10, TMSB15A, TMTC2, TMX1, TNFAIP2, TNFRSF10B, TNFRSF10C, TNFRSF11A, TNFRSF1A, TNFRSF21, TNFRSF8, TNK2, TNNI3, TNNT2, TNRC18, TNS1, TNXB, TOMM20, TOMM34, TOMM7, TOX, TOX3, TP53, TP53INP1, TP53RK, TPBGL, TPCN2, TPD52L2, TPM2, TPM3, TPX2, TRAF1, TRAF4, TRAF5, TRAM2, TRANK1, TRAPPC10, TRERF1, TRIB2, TRIM22, TRIM24, TRIM45, TRIM5, TRIM54, TRIM6, TRIM65, TRIML2, TRIOBP, TRPC6, TRPM3, TSC22D1, TSGA10IP, TSHZ1, TSHZ3, TSPAN2, TSPAN6, TSPAN7, TSPOAP1, TSPYL5, TTC17, TTI1, TTLL6, TTPAL, TTYH1, TUBA1C, TUBB2A, TUBB2B, TUBB3, TUBB4A, TUBB4B, TUBB6, TUG1, TULP1, TUSC2, TVP23A, TYMS, UBE2C, UBE2L6, UCHL3, UCKL1, UFD1, UGGT1, UGP2, UGT3A1, UGT8, UHRF1, UNC5B, UNC80, UPP1, URB2, URM1, UROD, USB1, USF2, USP14, USP15, USP25, USP53, USP6, UTF1, UTP4, UTRN, UTY, UXS1, VANGL1, VARS1, VASN, VAT1L, VCAN, VCL, VCP, VEGFA, VENTX, VGLL3, VIM, VIPR1, VIPR2, VLDLR, VOPP1, VSIG10, VWA2, VWCE, VWDE, WDHD1, WDR4, WDR5B, WDR72, WDR77, WDR82, WEE1, WFIKKN1, WIPF3, WNK4, WSB1, WWC3, XG, XKR5, XPO6, YBX2, YPEL1, YPEL4, YPEL5, YTHDF1, YWHAB, YWHAH, YWHAQ, ZBTB12, ZBTB5, ZBTB8A, ZC3H15, ZC3H6, ZC3HAV1, ZCCHC12, ZCCHC3, ZDHHC16, ZDHHC9, ZEB1, ZEB2, ZFAND5, ZFHX2, ZFP36L2, ZFR2, ZGPAT, ZHX3, ZIC1, ZIC2, ZIC3, ZIC5, ZKSCAN8, ZMAT1, ZMAT2, ZMAT3, ZMAT4, ZMPSTE24, ZMYM2, ZMYM3, ZNF185, ZNF217, ZNF329, ZNF354C, ZNF397, ZNF423, ZNF492, ZNF502, ZNF528, ZNF532, ZNF559, ZNF608, ZNF629, ZNF649, ZNF667, ZNF697, ZNF711, ZNF740, ZNF75D, ZNF883, ZNFX1, ZP3, ZSCAN2, ZWILCH, ZWINT
